Paper: PMC6707615
Source: Rummagene, which extracts columns of genes from supplementary tables. Genes are given as human symbols even where the study used another organism, and not in the table's order.

Column: mv-v25-427.nxml--Gene
Caption: the coding region and the splicing sites of the crystallin genes (Figure 2 and **Table 2**)  Classification of 12 mutations in crystallin genes in this study according to ACMG guidelineCRYAACRYBA1CRYBB2CRYGCCRYGD
Genes (5): CRYGC, CRYGD, CRYBB2, CRYBA1, CRYAA
